Paper: PMC8384175 (part 1 of 12)
Source: Rummagene, which extracts columns of genes from supplementary tables. Genes are given as human symbols even where the study used another organism, and not in the table's order.

Column: pcbi.1009224.s006.xlsx-BRCA-Unnamed_5
Caption: Selected samples and features.(XLSX)  Click here for additional data file
Genes (1845): AARD AARSD1 AASS ABAT ABCC11 ABCC9 ABCD3 ABCD4 ABHD11 ABHD17C ABHD18 ABI3BP ABLIM3 ABRAXAS1 ACADSB ACADVL ACBD4 ACER2 ACKR1 ACOT4 ACOT7 ACOX2 ACSL5 ACSS3 ACVRL1 ACY1 ADA2 ADAM12 ADAM33 ADAM8 ADAMTS10 ADAMTS12 ADAMTS14 ADAMTS15 ADAMTS16 ADAMTS2 ADAMTSL5 ADAP2 ADCY3 ADCY4 ADCY7 ADCY9 ADGRA2 ADGRB2 ADGRE5 ADGRF5 ADGRG6 ADGRL4 ADGRV1 ADH1B ADHFE1 ADIPOQ ADM2 ADNP2 ADPRM ADRA2A AFAP1L1 AFF3 AGFG2 AHDC1 AIF1 AIG1 AJUBA AK8 AKAP11 AKAP12 AKR7A3 ALDH1A1 ALDH1L2 ALDH3B2 ALDH6A1 ALDOA ALDOC ALG9 ALOX5 ALPK1 AMN1 AMOTL1 ANG ANGPTL2 ANGPTL4 ANKRD22 ANKRD30A ANKRD42 ANKRD52 ANKRD6 ANKRD65 ANKZF1 ANLN ANTXR2 ANXA3 AOAH APBB1 APLF APOBEC3C APOC1 AQP1 AQP3 ARAP2 ARAP3 AREG ARHGAP11A ARHGAP27 ARHGAP30 ARHGAP31 ARHGAP44 ARHGEF28 ARHGEF3 ARHGEF35 ARHGEF37 ARHGEF38 ARID4A ARL11 ARL17B ARL3 ARMH4 ARSB ARSD ARSG ARSI ARV1 ARVCF ASB16 ASPM ASPN ASS1 ASTN2 ASXL1 ATAD2 ATAD3C ATG14 ATG16L1 ATL1 ATM ATOSA ATP10A ATP10D ATP11C ATP2C2 ATP5IF1 ATP6V0B ATP6V1B1 ATP7B ATP8B2 ATXN10 AURKA AURKB AZIN2 B2M B4GALNT3 B9D1 BACC1 BAHCC1 BAIAP2L1 BAIAP3 BARD1 BARX2 BBOF1 BBS5 BCAR3 BCAS1 BCDIN3D BCL2L13 BCL6B BEND5 BEND7 BEX2 BEX5 BICC1 BICDL1 BIN3 BIRC3 BIRC5 BLTP1 BMERB1 BMP4 BNC2 BNIP2 BNIP3L BPIFB1 BRD7 BROX BRSK1 BTBD19 BUB1 BUB1B C17orf107 C19orf33 C1QBP C1QL3 C1QTNF3 C1QTNF6 C1orf115 C1orf116 C1orf226 C1orf56 C2CD2L C2orf72 C3AR1 C3orf18 C3orf52 C3orf62 C4A C4B C5 C5AR1 C5AR2 C5orf63 C6orf141 C7 CA8 CABIN1 CABYR CACHD1 CACNA1D CACNA2D2 CACYBP CALHM5 CAMKK1 CAP2 CAPN8 CARD10 CARF CASP1 CASP9 CBFA2T3 CBX7 CCDC122 CCDC160 CCDC170 CCDC191 CCDC24 CCDC25 CCDC32 CCDC40 CCDC69 CCDC71 CCDC74A CCDC8 CCDC80 CCDC88C CCDC93 CCL19 CCL2 CCL21 CCL22 CCL3 CCL4L2 CCL5 CCN4 CCN5 CCNA2 CCNB1 CCNB2 CCNF CCNG2 CCNO CCNP CCNT1 CCT6B CD163 CD2 CD200 CD300A CD302 CD3D CD3E CD4 CD52 CD86 CD8A CD93 CDADC1 CDAN1 CDC14B CDC20 CDC25C CDC42 CDC45 CDC7 CDCA3 CDCA5 CDCA8 CDH5 CDK1 CDK18 CDK5 CDKL5 CDKN1C CDKN3 CDON CDT1 CEACAM6 CELSR1 CELSR2 CEMIP CENPA CENPE CENPI CENPK CENPM CENPN CENPO CENPU CENPV CEP104 CEP112 CEP162 CEP55 CEP68 CFAP184 CFAP20 CFAP44 CFAP68 CFAP90 CFAP91 CFB CGREF1 CHAD CHADL CHD8 CHDH CHML CHRD CHRDL1 CHST11 CHSY3 CHTF18 CIAPIN1 CIART CILP CILP2 CIMAP1B CIMAP3 CIPC CIRBP CISH CITED4 CKAP2L CKLF CKMT1A CKMT1B CKS2 CLBA1 CLDN15 CLDN5 CLEC10A CLEC14A CLGN CLIC2 CLIP4 CLK1 CLK2 CLK4 CLMB CLMP CLPSL1 CLPSL2 CLSTN2 CMKLR1 CMYA5 CNOT6L CNOT7 CNTN1 COA3 COG2 COL11A1 COL14A1 COL15A1 COL5A3 COLEC12 COMMD7 COMP COX6C CPA3 CPEB2 CPEB3 CPED1 CPLANE2 CPNE7 CPVL CRACR2A CRAT CREB3L1 CREBRF CROT CRTC1 CRYBG3 CSDC2 CSF1R CSF2RA CSNK2A2 CST1 CST2 CST6 CST7 CSTF2 CTC1 CTDNEP1 CTF1 CTIF CTNND2 CUL5 CWF19L2 CX3CR1 CXCL10 CXCL11 CXCL12 CXCL9 CXXC4 CYB561D1 CYBB CYBRD1 CYFIP2 CYGB CYP20A1 CYP2B6 CYP4B1 CYP4F11 CYP4X1 CYRIA CYRIB CYS1 CYTH4 DAB2 DACH1 DACT1 DACT3 DAPP1 DBT DCAF6 DCAKD DCDC2 DCHS1 DCP1A DCPH1 DDIT4 DDO DDX17 DDX39B DDX59 DECR2 DEMA1 DENND6B DEPDC1 DEPDC1B DEPDC4 DEPP1 DGCR2 DIPK2B DIRAS1 DIXDC1 DKK3 DLG4 DLGAP5 DLX3 DMAP1 DMTN DNAAF3 DNAAF5 DNAAF9 DNAH5 DNAI4 DNAI7 DNAJC12 DNAJC16 DNAJC22 DNAL1 DNAL4 DNMBP DOCK1 DOCK11 DOCK4 DOCK8 DOK1 DOK2 DOK7 DPAGT1 DPH1 DPT DPYD DRC10 DRC3 DRC8 DSE DSN1 DTL DTNA DTX1 DUSP1 DUSP4 DUSP5 DYNC2I1 DYNLRB2 E2F1 E2F8 EBF4 ECM2 EDA2R EDARADD EDIL3 EDN1 EDNRA EEF1A2 EEF2K EFCAB11 EFCC1 EFNA3 EGFL7 EGFL8 EGR1 EGR3 EHD4 EIF4ENIF1 ELAC1 ELAC2 ELAPOR2 ELK3 ELN ELOVL2 ELOVL5 ELOVL6 ELP3 ELP5 EMB EMCN EMILIN2 EML1 ENO2 ENTPD1 ENTPD4 ENTREP1 ENY2 EPAS1 EPB41L2 EPB41L4A EPHA10 EPHX2 ERAP2 ERBB4 ERCC6L ERG ERI2 ERMARD ERP27 ERV3-1 ESPL1 ESPN ETFBKMT ETFDH ETNK2 EVA1B EVC EVL EXO1 EXOSC6 EYA2 EZH1 EZH2 F10 F12 F13A1 F2RL2 F3 FABP4 FADS2 FAHD1 FAM111B FAM13A FAM185A FAM20B FAM219B FAM222A FAM234B FAM241A FANCD2 FANCI FANK1 FAP FAT1 FAXDC2 FBLN5 FBLN7 FBN1 FBXL16 FBXL2 FBXO28 FBXO31 FBXO36 FBXO9 FBXW4 FCER1A FCER1G FCGR1A FCGR3A FEN1 FERMT3 FES FGD3 FGF1 FGFR3 FGL2 FHDC1 FHIP1B FHOD3 FILIP1L FLI1 FLNB FLT4 FLVCR1 FMNL1 FMNL3 FMO1 FMO2 FMO5 FNDC1 FNTB FOLR2 FOS FOXI1 FOXM1 FOXO1 FOXO4 FOXRED1 FPGT FPR1 FPR3 FRY FSAF1 FSIP1 FST FTCDNL1 FUOM FUT1 FUT2 FUT8 G6PC3 GABARAP GADD45A GALE GALNT16 GALNT3 GARNL3 GAS7 GASK1A GATA2 GATAD1 GATM GCAT GDF15 GEM GEMIN5 GEMIN6 GFRA1 GGA1 GGH GGTA1 GHR GIMAP8 GIN1 GINS1 GINS2 GJA4 GJC3 GK5 GNAZ GNB5 GNG11 GNPAT GOLGA8A GOLGA8B GOLM1 GOT2 GP2 GPATCH4 GPC3 GPC6 GPN2 GPR183 GPR34 GPR37 GPR39 GPRASP3 GPT2 GPX7 GRAMD1C GRAMD2A GREB1 GREB1L GREM1 GRID1 GRK3 GRP GSPT2 GSTCD GSTM2 GSTM3 GSTP1 GSTZ1 GTF2H2 GTPBP1 GTSE1 GUCD1 GXYLT2 GZMA GZMK H1-2 H2AC7 H2AX H2AZ1 H2BC21 H2BC5 H2BC9 H3C10 H3C4 H3C6 H4C8 H4C9 H6PD HABP4 HAGHL HAVCR2 HBB HCAR1 HCK HCLS1 HDAC11 HDAC4 HEMK1 HENMT1 HEXIM1 HEXIM2 HEYL HFE HGD HHAT HIC1 HIF1A HIF1AN HIPK2 HIVEP2 HIVEP3 HJURP HLA-DMA HLA-DMB HLA-DPB1 HLA-DQA2 HLA-DQB1 HLA-DRB5 HMCN1 HMGB2 HMGB3 HMMR HNRNPAB HOMER1 HOXB2 HOXB3 HOXB7 HOXC11 HOXC13 HPS4 HROB HSD17B11 HSD17B6 HSH2D HSPA12A HSPA12B HSPA2 HSPB8 HTRA3 HYLS1 ICAM2 IER5L IFFO1 IFI6 IFIT1 IFT70A IFT81 IFT88 IGIP IGLL5 IGSF6 IGSF9 IKZF5 IL10RA IL17RB IL17RD IL17RE IL20RA IL2RG IL33 IL4I1 IL7R INCA1 INHBA INHBB INPP5J INPP5K INTS9 INTU IP6K1 IP6K2 IQCK IQGAP2 IQGAP3 IRAG1 IRF2BP2 IRF5 IRF9 IRS1 IRX2 ISG15 ISYNA1 ITGA11 ITGA2 ITGA8 ITGAM ITGAX ITGB2 ITGBL1 ITPR1 JAM2 JCHAIN JMJD6 JPT1 KARS1 KAT2B KAZALD1 KBTBD3 KCNC3 KCND3 KCNE4 KCNK1 KCNK15 KCTD6 KDM4B KDR KHDC4 KIAA0319L KIAA0753 KIAA1958 KIF11 KIF12 KIF13B KIF14 KIF15 KIF16B KIF18B KIF20A KIF23 KIF26B KIF2C KIF3A KIF4A KIF9 KIFC1 KIFC2 KIRREL1 KIT KLF13 KLF4 KLF8 KLHDC1 KLHL18 KLHL36 KLK4 KLRB1 KLRG2 KNL1 KNOP1 KNSTRN KNTC1 KPNA2 KRT17 KRT23 KRT5 KYAT3 LAIR1 LAMA2 LAMA3 LAMC2 LAMP5 LBH LCA5 LCA5L LDB2 LDLRAD3 LEO1 LETMD1 LFNG LHFPL6 LIAT1 LIMD1 LIX1L LMNB1 LMOD1 LONRF2 LOX LPAR5 LPAR6 LPCAT4 LPIN3 LRCH1 LRG1 LRIG1 LRP1 LRP2 LRRC17 LRRC25 LRRC26 LRRC27 LRRC46 LRRC56 LRRC8E LRRN1 LRRN2 LRTOMT LST1 LTAP1 LTB LTF LY75 LYPD3 LYPD6 LYPD6B LYRM9 LYSET LYSMD2 LZTFL1 MACC1 MACO1 MAD2L1 MAFB MAGI1 MAGI3 MAMDC2 MAOA MAOB MAP3K1 MAP3K12 MAP3K14 MAP3K6 MAPK15 MAPK8IP2 MAPT MATN2 MATN3 MBLAC2 MBNL3 MBOAT1 MBP MCAT MCC MCF2L MCIDAS MCM2 MCPH1 MDFI MDH1B ME1 ME3 MEAF6 MED11 MED13L MED18 MEF2C MEGF6 MELK MET METTL13 METTL16 METTL18 METTL25B METTL27 METTL3 MEX3A MFAP4 MFSD6L MGAT2 MGLL MGP MIB2 MICAL2 MICALL2 MICOS10 MICU2 MIEF2 MINDY1 MIS18A MITD1 MITF MKI67 MKLN1 MKRN2OS MLLT3 MMP11 MMP13 MMP17 MMP3 MMRN2 MN1 MND1 MNDA MNMIP1 MNS1 MOB3B MORN1 MPDZ MPEG1 MPHOSPH8 MPP7 MR1 MRGPRF MRNIP MRPL40 MRTFA MS4A15 MS4A4A MSRA MSRB3 MSX2 MT1E MT1G MTERF3 MTFP1 MTFR1L MTHFD2 MTHFR MTMR3 MTRF1 MX1 MXI1 MYBL2 MYC MYO15B MYO1F MYO6 MYRIP MZF1 N4BP2L1 N4BP2L2 N4BP3 NAALADL2 NADK2 NAE1 NAP1L2 NAP1L3 NAP1L5 NAPEPLD NAT1 NATD1 NAV2 NBR1 NCAPG NCAPH NCF4 NCKAP5 NDN NDST1 NEDD9 NEIL3 NEK11 NEK2 NEK5 NEURL4 NFATC4 NFRKB NGEF NGFR NHLRC3 NHLRC4 NIBAN1 NICN1 NID2 NISCH NKAIN1 NKAPD1 NLRP2 NME5 NMNAT1 NMNAT3 NOD1 NOD2 NOMO3 NOSTRIN NOTCH4 NOX4 NPAT NPHP1 NPIPA5 NPIPB15 NPR2 NPY1R NQO2 NR6A1 NREP NRROS NSL1 NSUN7 NTN1 NTN4 NUAK1 NUAK2 NUCKS1 NUDT6 NUP43 NUP50 NUPR2 NUTF2 NXNL2 NYNRIN OCRL OGN OIP5 OLFM1 OLFM2 OLFML1 OLR1 OMD OR2A7 ORC6 OSBPL1A OSCAR OSCP1 OSR2 OVOL1 P4HA3 PABIR1 PABPC1L PAFAH1B2 PAFAH2 PALB2 PALMD PANK1 PAPLN PAQR4 PARD6B PARP1 PARPBP PATJ PAX9 PBK PCBD2 PCDH7 PCDHB2 PCDHGC3 PCGF3 PCLAF PCNA PCNX1 PCP2 PCSK4 PCSK5 PCSK6 PCYOX1L PDE4A PDE4B PDE6B PDGFD PDGFRA PDGFRL PDK4 PDLIM3 PDPN PDZD2 PEAK1 PEAR1 PECAM1 PEG10 PELP1 PER3 PEX10 PEX12 PEX7 PFKFB3 PGAP1 PGBD2 PGCKA1 PGPEP1 PGR PHACTR4 PHLDB2 PHYHD1 PIAS3 PIBF1 PICK1 PID1 PIERCE1 PIGB PIGV PIK3IP1 PIK3R1 PIK3R5 PIP PIP5KL1 PITPNA PKIB PKMYT1 PKNOX1 PLA2G4F PLA2G6 PLA2G7 PLAAT1 PLAAT5 PLAC9 PLAU PLAUR PLCB4 PLD2 PLD4 PLEK PLEKHA4 PLEKHB1 PLEKHG4B PLEKHS1 PLIN5 PLK1 PLK4 PLPP1 PLPP4 PLPP6 PLPPR3 PLS1 PLSCR4 PLXNB1 PLXNC1 PMF1-BGLAP PNISR PNMA8A PNP PNPLA2 PODNL1 POGZ POLI POLK POLR1A POLR2C POLR2K POLR3H POMZP3 POU6F1 PPIL2 PPIP5K1 PPM1F PPM1J PPP1R1B PPP1R3C PPP2CB PPP2R2C PRAG1 PRC1 PRCC PRDM5 PRELP PREX1 PRICKLE1 PRICKLE2 PRICKLE4 PRKAA2 PRKCH PRKCZ PRKG1 PRMT9 PROB1 PRRT2 PRRT3 PRSS16 PRUNE1 PSD3 PSMB10 PSMD7 PTAFR PTCD2 PTGDS PTGER3 PTGER4 PTGIR PTGR2 PTPN13 PTPN20 PTPN21 PTPRB PTPRM PTPRT PTTG1 PYCARD PYGL QDPR QPRT R3HCC1L RAB19 RAB26 RAB27B RAB30 RAB31 RAB36 RAB38 RAB3IL1 RAB6C RABEP1 RABL2A RABL2B RACGAP1 RAD51 RAD54L RAI2 RAMP2 RANBP10 RANGAP1 RAPGEF3 RAPH1 RASD1 RASGRF2 RASGRP1 RASL11A RASL11B RASSF5 RBBP5 RBKS RBM43 RBM5 RBMS3 RBP1 RBP7 RBX1 RCAN2 RCBTB1 RCBTB2 RCC1 RCOR3 RECK RECQL4 REEP1 REL RERE RET RETREG1 RETREG3 RFTN1 RGL1 RGL3 RGS1 RGS11 RGS4 RHBDL1 RHOJ RIBC1 RICTOR RIPK3 RIPK4 RIPPLY3 RMI2 RMND5B RND3 RNF125 RNF141 RNF144A RNF180 RNF185 RNF214 RNF39 RNF44 ROR2 RPA2 RPAIN RPS25 RPS26 RPS6KA2 RPS6KA3 RPS6KA6 RPS6KL1 RRM2 RRP15 RSPH1 RSPH3 RSRP1 RTL10 RUFY2 RUNDC1 RUSC1 S100A1 S100P S1PR1 SAA1 SACK1D SACK1E SACK1F SAMD15 SAPCD2 SARDH SASH1 SBF2 SCAMP3 SCARF2 SCD SCGB1D2 SCGB2A1 SCGB2A2 SCML1 SCN4B SCO1 SCO2 SCT SCUBE2 SCYL3 SDR16C5 SDS SEC14L2 SECTM1 SEL1L3 SELENOI SELP SELPLG SEMA3E SEMA3G SEMA6B SENP3 SEPSECS SERP2 SERPINA11 SERPINA3 SERPINA5 SETBP1 SETD1B SETD6 SETDB2 SFI1 SFRP1 SFSWAP SFXN2 SGCD SGMS2 SGO1 SGSM2 SH2D3C SH3BGRL SH3BGRL2 SH3D19 SH3PXD2B SH3RF2 SH3RF3 SHANK3 SHCBP1 SHROOM4 SIGLEC1 SIGLEC8 SIRT3 SIX1 SIX2 SIX5 SKA1 SKA3 SLA SLC12A2 SLC12A6 SLC16A14 SLC16A4 SLC19A2 SLC22A23 SLC24A1 SLC24A2 SLC25A16 SLC25A17 SLC25A44 SLC26A1 SLC27A3 SLC29A3 SLC35A2 SLC35D4 SLC38A5 SLC39A11 SLC39A6 SLC40A1 SLC46A1 SLC49A3 SLC4A7 SLC4A8 SLC52A2 SLC67A1 SLC6A8 SLC7A2 SLC7A5 SLC7A7 SLC9A6 SLC9A9 SLCO2B1 SLFN12 SLFN13 SLFN5 SLIT2 SLIT3 SMARCD3 SMG7 SMIM10 SMKR1 SNAP29 SNCG SNED1 SNRPB SNRPD1 SNX10 SNX27 SOCS2 SORBS1 SORBS2 SORCS2 SOWAHB SPACA9 SPAG5 SPARCL1 SPART SPATA18 SPATA6 SPC25 SPEF1 SPEF2 SPI1 SPMIP5 SPOCK1 SPOCK2 SPRED1 SPRY1 SPTBN1 SPTSSB SRARP SREBF2 SREK1 SRGN SRR SRSF11 SRSF5 SSC5D SSPN SSX2IP ST6GAL1 ST6GAL2 ST6GALNAC2 ST8SIA6 STARD13 STARD8 STAT1 STAT5A STC2 STEAP1 STEAP2 STIL STIP1 STK32B STMND1 STON2 STOX1 STX11 STX18 STX6 STYK1 SUFU SULT2B1 SUSD3 SUSD4 SVEP1 SYBU SYCP2 SYNC SYNDIG1 SYNPO SYNPO2 SYT12 SYT13 SYT17 SYT9 SYTL2 SYTL5 TAB1 TACC3 TAF12 TAPT1 TBC1D19 TBC1D2B TBC1D8B TBCK TBX1 TBX15 TBX3 TBX5 TCAF2 TCF4 TCIM TCTN2 TDRD5 TDRP TEF TEK TEKTIP1 TENT5B TESK2 TFAP2B TFAP4 TFF1 TFRC TGFB1I1 TGFBR2 TGFBR3 THBD THBS4 THEMIS2 THRB THRSP TIAM1 TIE1 TIGD6 TIMELESS TIMM22 TIMP3 TINAGL1 TINCR TIPE2 TLCD4 TLE1 TLE4 TLN2 TLR1 TLR3 TLR4 TM4SF18 TM6SF1 TMC5 TMEM102 TMEM107 TMEM119 TMEM139 TMEM150C TMEM200A TMEM204 TMEM229B TMEM273 TMEM41B TMEM45B TMEM63B TMEM63C TMEM80 TMEM97 TMPRSS2 TMPRSS3 TNC TNFRSF19 TNIK TNN TNNT1 TNS1 TNS4 TOM1L2 TONSL TOR3A TOX3 TPSAB1 TPSB2 TPT1 TPTEP2-CSNK1E TPX2 TRABD TRAF5 TRAK1 TRIM29 TRIM3 TRIM52 TRIM59 TRIM6 TRIM66 TRIP13 TRMT10A TRMT13 TROAP TRPC1 TRPM2 TRPV2 TRUB2 TSEN15 TSHZ3 TSNAX TSPAN1 TSPAN5 TSPAN7 TSPOAP1 TSPYL2 TSPYL5 TSTD3P TTBK2 TTC12 TTC22 TTC28 TTC36 TTC6 TTC8 TTLL1 TUBGCP6 TWIST2 TXN2 TXNIP TXNL4B TYROBP TYW3 UAP1 UBAP2L UBE2C UBE2E2 UBE2E3 UBE2L3 UBE2S UBE2T UBE4A UBTF UBXN10 UBXN11 UCN UGCG UGDH UHRF1 UNKL UPF3A USP19 USP21 USP28 UVSSA VAMP4 VANGL1 VANGL2 VASH1 VAV1 VAX2 VDAC1 VIPR1 VPS11 VPS25 VPS36 VSIR VSTM4 VTCN1 VWA2 VWF WASF3 WDR19 WDR25 WDR31 WDR90 WDR93 WDTC1 WEE1 WFDC2 WHRN WIPF1 WLS WNK4 WNT2 WNT4 WNT5A WNT7B WNT9A WTIP WWC1 WWC2 XPA XPNPEP3 XPO6 XTBD1 YWHAE ZBED6 ZBTB14 ZBTB18 ZBTB3 ZBTB37 ZBTB4 ZBTB44 ZBTB48 ZBTB49 ZBTB7C ZC3H14 ZC3H6 ZC4H2 ZCCHC24 ZDHHC11 ZDHHC16 ZEB2 ZFAND4 ZFP2 ZFP37 ZFPM2 ZFYVE28 ZKSCAN1 ZKSCAN7 ZMAT1 ZMYM5 ZMYND10 ZMYND12 ZNF107 ZNF138 ZNF202 ZNF214 ZNF229 ZNF285 ZNF300 ZNF311 ZNF354C ZNF391 ZNF395 ZNF396 ZNF397 ZNF425 ZNF469 ZNF471 ZNF497 ZNF502 ZNF521 ZNF528 ZNF555 ZNF587 ZNF596 ZNF608 ZNF662 ZNF667 ZNF671 ZNF680 ZNF692 ZNF699 ZNF711 ZNF718 ZNF721 ZNF737 ZNF740 ZNF750 ZNF763 ZNF785 ZNF81 ZNF823 ZNF835 ZNF839 ZNF862 ZNF880 ZNF90 ZSCAN1 ZSCAN30 ZSWIM5 ZSWIM7 ZXDA ZYG11A ZZEF1

Column: pcbi.1009224.s006.xlsx-BRCA-Unnamed_7
Caption: Selected samples and features.(XLSX)  Click here for additional data file
Genes (1916): A1CF A4GALT ABCA8 ABCA9 ABCB7 ABCC5 ABCC9 ABT1 ACACB ACADL ACKR2 ACOT12 ACOT7 ACOXL ACP3 ACTL6B ACTRT2 ADA2 ADAM28 ADAMTS12 ADAMTS20 ADAMTS4 ADAMTSL1 ADAMTSL2 ADAMTSL5 ADARB1 ADCY10 ADCY8 ADCY9 ADCYAP1R1 ADD2 ADGRA2 ADGRD1 ADGRE2 ADH1B ADH1C ADRA1D ADRB3 AFAP1L1 AFDN AGAP1 AGBL1 AGMO AGPAT2 AGR2 AGR3 AHSP AIRE AJAP1 AKAP13 AKAP19 AKAP4 AKR1B1 AKR1E2 ALDH1A1 ALDH1L1 ALDH3A1 ALDOB ALDOC ALG13 ALKAL1 ALOX15 ALOX15B ALPK3 ALPL ALX1 ALX3 ALX4 AMER2 AMOT AMY2A ANGPT4 ANGPTL6 ANKDD1B ANKRD2 ANKRD22 ANKRD33B ANKRD34B ANKRD45 ANKRD9 ANKS4B ANKS6 ANKUB1 ANO2 ANO3 ANXA2R ANXA9 APBA2 APCDD1L APLNR APOBEC1 APOBEC3C APOBEC4 APOC1 APOL6 AQP3 AQP6 ARHGAP40 ARHGEF1 ARHGEF18 ARHGEF25 ARHGEF3 ARID5A ARL11 ARMH1 ARR3 ARSF ASB1 ASB9 ASCL2 ASIC1 ASIC4 ASTN1 ATAT1 ATL2 ATP1B4 ATP2A3 ATP2B2 ATP5MJ ATP6V1H ATP8B4 ATXN3L ATXN7L1 AVPR1A B3GALT2 B3GNT7 B4GALNT1 BAAT BAIAP2L1 BAIAP3 BANF2 BARHL2 BATF2 BCAS1 BCAT1 BCHE BCL11A BHLHE23 BHMT BHMT2 BLCAP BLID BLNK BLOC1S1 BMP15 BMP5 BNIP3 BPIFB2 BRAT1 BRD10 BRD3 BRINP1 BTBD16 BTBD18 BTBD3 BTG4 BTN1A1 BTN3A2 C10orf53 C12orf56 C16orf78 C16orf95 C19orf33 C1QL1 C1orf94 C2CD2 C2CD4C C4orf50 C4orf51 C6orf118 C6orf136 C6orf58 CA10 CA14 CA5B CA9 CABP5 CABP7 CACNA1C CACNG8 CAD CADPS CALD1 CALN1 CAMKV CAMP CAMSAP1 CANT1 CAPN10 CAPN13 CAPSL CARD6 CARS2 CASKIN1 CASP10 CASTOR2 CAVIN2 CBLN4 CCDC158 CCDC178 CCDC180 CCDC57 CCDC60 CCDC74A CCDC81 CCDC90B CCK CCKBR CCL11 CCL22 CCL28 CCL7 CCL8 CCNA1 CCSAP CD163L1 CD1A CD1C CD200 CD200R1 CD244 CD300E CD300LB CD300LF CD37 CD38 CD48 CD5L CD69 CD72 CD84 CD86 CD8B CDA CDCP2 CDH12 CDH20 CDH22 CDH26 CDH4 CDH8 CDH9 CDHR1 CDHR3 CDK13 CDK14 CDKL2 CDO1 CDSN CDT1 CDX2 CEACAM20 CEACAM21 CECR2 CELF2 CELSR1 CEMIP CERK CES5A CFAP107 CFAP157 CFAP161 CFAP221 CFAP251 CFAP77 CFAP90 CFAP95 CFI CGB5 CHAT CHCT1 CHL1 CHM CHMP1A CHRDL1 CHRM2 CHRNB1 CHST2 CHST4 CIDEA CIDEB CIMIP1 CLC CLDN16 CLDN6 CLDN8 CLEC10A CLEC12B CLEC1B CLEC2B CLEC2L CLIC2 CLIC5 CLIC6 CLIP4 CLMN CLVS2 CLXN CMA1 CMKLR2 CMSS1 CMTM2 CNFN CNGA2 CNNM1 CNTN6 CNTNAP4 COCH COL11A1 COL16A1 COL1A2 COL21A1 COL23A1 COL26A1 COL4A5 COL6A1 COL6A2 COL6A5 COL6A6 COL9A2 COMP COMT CORO6 COX6A2 COX7B2 CPAMD8 CPD CPED1 CPLANE1 CPM CPXCR1 CPXM1 CPXM2 CR1 CR1L CRCT1 CRH CRHR1 CRMP1 CRP CRTC1 CRYGD CRYGN CSAG1 CSDC2 CSK CSMD2 CSNK1E CSRNP3 CST5 CTAGE9 CTBP2 CTNNA2 CTPS1 CTSD CTSS CTSW CUBN CX3CL1 CX3CR1 CXCL17 CXCL5 CXCL6 CXCR3 CXCR6 CYB5R2 CYBC1 CYC1 CYP11B1 CYP2C18 CYP2C19 CYP2C9 CYP3A43 CYRIA CYSRT1 CYYR1 DACT2 DAW1 DAZAP1 DBX1 DCAF12L1 DCAF8L1 DCHS1 DCT DDC DEFA1 DEFA1B DEFA3 DEFA5 DEFB104B DEFB105A DEFB105B DEFB106A DEFB106B DEFB107A DEFB116 DEFB118 DEFB123 DEFB124 DEFB125 DEFB126 DEFB128 DEFB131A DENND2B DENND5A DERL3 DEUP1 DGKI DHX37 DIAPH2 DIO3 DKK3 DLEC1 DLG5 DLGAP2 DLX6 DMKN DMRT2 DNAJB5 DNMT3B DOCK9 DOK5 DOK6 DPPA4 DPYSL4 DRC11 DRC4 DRD5 DSCAM DTNA DUOX1 DUS2 DUSP8 DYNC1I1 EBF1 EBLN1 ECM1 ECRG4 ECT2L EDN3 EEF1D EFCAB3 EFCAB9 EFEMP1 EFNA2 EGF EIF4E1B EIF5A2 ELF5 ELFN1 ELN ELSPBP1 EMB EMILIN2 EMILIN3 EMX2 ENOX2 ENPEP EPDR1 EPHB6 EPN1 EPS8L2 EPSTI1 ERICH6B ERN1 ERP27 ESR1 ETS1 ETV2 EVA1B EVC2 EVPL EXOC3L2 EXPH5 F2RL3 F7 FABP5 FAM107B FAM135B FAM167B FAM169A FAM170B FAM180A FAM193B FAM43B FAM89A FAM90A1 FANCC FANK1 FAR2 FBN1 FBXO39 FBXO44 FBXO47 FCAR FCER1A FCN2 FCRL1 FCRL2 FCRL3 FCRL4 FCRLA FERD3L FERMT1 FETUB FEZ2 FFAR2 FGF11 FGF23 FGF6 FGFBP1 FILIP1L FLG FLG2 FLRT2 FLT1 FMN2 FMNL1 FOXA2 FOXB1 FOXE1 FOXF2 FOXH1 FOXI2 FOXK1 FOXL2 FOXL2NB FOXO4 FPR3 FRG1 FRG2 FRG2B FRG2C FRK FRMD7 FSCN2 FSHR GABRA4 GABRG3 GABRR3 GAGE10 GAGE12J GAL3ST3 GALK1 GALNT13 GALNT15 GALNT17 GALR1 GALR2 GARIN3 GARIN5B GAS2L2 GATA4 GATA6 GBP5 GCAT GCM2 GCSAM GDA GDAP1L1 GDF10 GDPD2 GEMIN7 GFI1 GGACT GGT6 GHSR GIMAP1 GIMAP5 GIMAP6 GIMAP7 GIPC1 GIPR GJA10 GJB1 GJB5 GLA GLB1L3 GLI3 GLIPR1L1 GLP2R GLRX GLYATL1 GLYATL2 GLYATL3 GML GNAT3 GNGT2 GNL3 GNPDA1 GOLGA3 GP2 GPC2 GPR119 GPR142 GPR149 GPR150 GPR151 GPR160 GPR20 GPR26 GPR32 GPRC5B GPT GPX3 GPX5 GPX6 GPX7 GRAMD2A GREB1 GREM1 GREM2 GRIA1 GRIA4 GRIK5 GRIN2B GRIN3A GRM5 GRM7 GRN GRP GRXCR1 GSDMC GSTM1 GSTM2 GSTM5 GSTP1 GTF2H4 GUCY2D GUSB GYG2 GYPC GYS2 GZF1 GZMA GZMM H2AP H2BW1 H3C11 H4C13 H4C6 HAAO HABP2 HAO1 HAPLN4 HBA2 HBEGF HBG1 HCFC1 HCRTR2 HDAC8 HDAC9 HDX HEPACAM HEPACAM2 HGD HHLA1 HMGCS2 HMX2 HNF1B HNRNPH2 HOPX HOXA1 HOXA13 HOXA5 HOXA6 HOXB2 HOXB4 HOXB8 HOXC12 HOXC4 HOXD11 HOXD13 HOXD3 HOXD4 HOXD8 HPD HPS4 HPSE2 HRC HRH1 HRNR HS3ST2 HS3ST3A1 HS6ST1 HSD17B1 HSDL1 HSF4 HSPA12A HSPB9 HSPG2 HTR1B HTR2B HTR3E HTRA3 HVCN1 HYPK IAPP ICAM2 ICMT IFI16 IFI44 IFITM1 IFITM5 IFNA1 IFNA7 IFNA8 IFNGR2 IFRD1 IGBP1 IGF1R IGF2BP3 IGFALS IGSF1 IHO1 IL11RA IL12B IL17B IL17C IL17RE IL18R1 IL18RAP IL1RAPL1 IL20RA IL21R IL2RB IL6 IL9 INHBE INSR IQGAP2 IQSEC1 IRAK3 IRF4 IRF9 IRX1 ISG20 ISL1 ISL2 ITFG2 ITGA2B ITGA4 ITGA7 ITGA8 ITGAX ITGB1BP2 ITGB2 ITGB3 ITGBL1 ITIH2 ITIH5 ITLN1 ITM2C ITPKA IVL IYD IZUMO2 JAKMIP2 JAM3 JPH4 KASH5 KCNA6 KCNC2 KCND1 KCNE4 KCNG1 KCNH5 KCNH7 KCNH8 KCNIP2 KCNJ11 KCNJ16 KCNJ2 KCNK9 KCNQ4 KCNRG KCNS1 KCNS2 KCP KCTD14 KCTD19 KHSRP KIAA0513 KIAA1549L KIF1A KIF21B KIF2B KIF5A KIR2DL3 KIR2DL4 KIR3DL1 KL KLC1 KLHL35 KLK1 KLK15 KLK3 KLK5 KMT2C KNDC1 KRT1 KRT19 KRT4 KRT40 KRT5 KRT80 KRTAP10-4 KRTAP10-5 KRTAP12-1 KRTAP12-2 KRTAP13-1 KRTAP3-1 KRTAP5-7 LAIR2 LAMA4 LARGE2 LAYN LBX2 LCE1A LCE1C LCE1D LCE1E LCE2A LCE2B LCE3A LCE3D LCE4A LCE5A LCK LCN1 LCP2 LDB2 LDHC LDHD LDLRAD3 LELP1 LGALS3BP LHFPL4 LHX1 LHX2 LHX8 LHX9 LILRA1 LILRA4 LILRA5 LILRB1 LILRB2 LIMCH1 LLGL2 LMNB2 LMO2 LMOD1 LMX1A LOXL1 LPA LPAR3 LPP LRAT LRCOL1 LRRC10B LRRC14 LRRC30 LRRC31 LRRC32 LRRC37B LRRC69 LRRN2 LRTM2 LTB4R2 LUM LY6G6D LYPD5 LZTS3 MAB21L1 MAB21L3 MAG MAGEA1 MAGEA10 MAGEA12 MAGEA8 MAGEB18 MAGEC2 MAGI1 MAL MAMDC2 MAN2A2 MAP1LC3B2 MAP1LC3C MAPK8IP1 MARCO MARK4 MAS1L MATCAP1 MATN4 MBD3 MCCD1 MCEMP1 MCTP2 MDFI MDFIC MDGA1 MEDAG MEGF10 MEIS2 MEIS3 MEP1A METTL24 MFAP4 MGARP MGAT3 MGAT4B MGAT5 MINK1 MITF MIXL1 MKRN3 MLC1 MMD2 MMP10 MMP14 MMP23B MMP26 MMP9 MMRN2 MNDA MOGAT3 MOS MPDZ MRGPRE MRGPRX1 MRPL16 MS4A15 MS4A2 MS4A3 MS4A8 MSC MSGN1 MT1A MT1HL1 MT3 MTMR7 MTRES1 MUC1 MUC15 MUC16 MUC5AC MYBBP1A MYH1 MYH13 MYH2 MYH4 MYH8 MYL10 MYL3 MYL9 MYO18A MYO3A MYOM2 MYORG MYT1 NAALAD2 NAGS NANOG NANOS1 NANOS3 NAPRT NATD1 NAV3 NBEA NBPF15 NCAM2 NCCRP1 NCKAP5 NDST4 NDUFA3 NECAB3 NEDD4L NEFH NEFL NETO1 NEURL2 NEUROD1 NEUROD6 NF1 NFE2L3 NFIC NFIX NHSL1 NIBAN3 NID1 NID2 NKAIN1 NKX2-1 NKX2-4 NKX2-5 NKX6-1 NKX6-2 NLGN4Y NLK NLRP10 NLRP13 NLRP3 NLRP4 NLRP6 NMNAT2 NMS NOC2L NOCT NOS1AP NOTCH4 NOX3 NPAS2 NPBWR2 NPDC1 NPFFR2 NPIPA1 NPIPA3 NPM2 NPS NPTX2 NPY NR2E1 NR2F1 NR5A2 NRIP2 NRIP3 NSMF NSUN5 NT5C1A NT5E NTMT2 NTSR1 NXN NXPE2 NXT2 NYAP2 NYNRIN NYX OBP2A OC90 OCA2 ODAPH ONECUT1 OPCML OPN3 OPN5 OPRM1 OR10A2 OR10A3 OR10A5 OR10AG1 OR10C1 OR10D3 OR10G4 OR10G8 OR10G9 OR10H2 OR10H3 OR10K1 OR10K2 OR10P1 OR10S1 OR10V1 OR10W1 OR10X1 OR11A1 OR11G2 OR11H4 OR12D2 OR12D3 OR13C3 OR13C8 OR13D1 OR13F1 OR14C36 OR14I1 OR14J1 OR1A1 OR1A2 OR1D2 OR1J4 OR1M1 OR2AG1 OR2AG2 OR2AK2 OR2AT4 OR2B11 OR2B3 OR2D2 OR2D3 OR2G2 OR2G6 OR2H1 OR2J2 OR2J3 OR2L2 OR2L8 OR2M4 OR2M5 OR2M7 OR2S2 OR2T11 OR2T12 OR2T29 OR2T5 OR2W1 OR2W3 OR2Y1 OR2Z1 OR3A2 OR3A3 OR4A16 OR4A47 OR4A5 OR4C13 OR4C15 OR4C16 OR4C46 OR4D1 OR4D11 OR4D2 OR4D5 OR4D6 OR4F15 OR4F6 OR4K1 OR4K13 OR4K15 OR4K2 OR4L1 OR4P4 OR4S2 OR51A2 OR51A7 OR51B6 OR51D1 OR51E1 OR51E2 OR51F1 OR51F2 OR51G1 OR51I1 OR51M1 OR51T1 OR51V1 OR52A1 OR52B2 OR52E2 OR52I2 OR52J3 OR52K2 OR52L1 OR52M1 OR52N1 OR52N2 OR52R1 OR56A1 OR56A3 OR56B1 OR56B4 OR5A1 OR5AK2 OR5AN1 OR5AP2 OR5AR1 OR5B12 OR5B17 OR5B2 OR5D14 OR5D18 OR5H1 OR5H15 OR5H2 OR5H6 OR5I1 OR5L1 OR5M1 OR5M10 OR5M11 OR5M3 OR5M9 OR5P3 OR5T1 OR5T2 OR5V1 OR5W2 OR6B2 OR6C2 OR6C65 OR6C74 OR6K2 OR6K3 OR6K6 OR6M1 OR6N1 OR6N2 OR6Q1 OR6T1 OR6X1 OR6Y1 OR7A5 OR7C1 OR7C2 OR7D2 OR7G1 OR7G2 OR8B12 OR8B2 OR8B3 OR8B4 OR8B8 OR8D1 OR8D4 OR8G5 OR8H2 OR8H3 OR8I2 OR8J3 OR8K1 OR8K3 OR8K5 OR8U1 OR8U3 OR9A4 OR9K2 OSTM1 OTC OTOA OTOP1 OTX2 OVCH2 OXT P2RX5 P2RX6 P2RY4 PAGE1 PAGE5 PALM2AKAP2 PANX3 PAPLN PAPPA2 PAQR4 PARVB PARVG PATE1 PATE2 PATE3 PAX1 PAX6 PAX7 PAX8 PCBP3 PCDH8 PCDHA12 PCDHA13 PCDHB11 PCDHB12 PCDHB13 PCDHB15 PCDHB16 PCDHB2 PCDHB4 PCDHB5 PCDHB6 PCDHB8 PCK1 PCNT PCNX2 PCP4 PCSK1 PDE1C PDE4B PDGFD PDIA4 PDLIM2 PDLIM4 PDLIM7 PDPN PDX1 PDZRN4 PEAK1 PEBP4 PEX16 PF4 PF4V1 PFDN6 PGA3 PGAM2 PGAP4 PGC PGLYRP3 PGLYRP4 PHC2 PHGR1 PHOX2A PHYHIPL PI15 PIANP PIEZO2 PIGQ PIK3C2G PIK3R6 PIP PIR PITPNM2 PKD2L1 PKDCC PKIA PKN1 PKN3 PLA2G4F PLAC1 PLCD4 PLCE1 PLCL2 PLD3 PLD5 PLEC PLEKHG7 PLG PLIN1 PLPPR5 PLSCR5 PLXNB1 PLXNC1 PMFBP1 PNLIPRP1 PNMA8A PNPLA1 PNPLA7 POLR2A POMC PON3 POSTN POTEG POTEH POU2AF3 POU3F3 POU3F4 POU4F1 POU4F2 POU5F1 POU6F2 PPP1R14A PPP1R17 PPP1R1B PPP1R37 PPP2R2B PPP3R2 PRAMEF11 PRAMEF12 PRAP1 PRB1 PRB4 PRDM9 PREP PRG3 PRG4 PRKCA PRKCB PRKN PRKX PRND PROK1 PROK2 PROM1 PROM2 PROSER2 PRPH PRR15L PRRX1 PRSS1 PRSS21 PRSS58 PSAPL1 PSD2 PSG1 PSG4 PTF1A PTGDR PTGFRN PTH2 PTPRH PTPRN PTPRO PTPRR PWWP3B PXN PYDC2 PYHIN1 PYROXD2 PYY QPRT QRFPR RAB4A RALYL RANBP17 RANBP3 RAPGEF2 RASA3 RASGEF1A RASGRF2 RASGRP2 RASSF1 RAX RBFOX1 RBM38 RBMX2 RBMXL2 RBP1 RBPJL RBPMS RCN1 RCVRN RECK REG1A REG1B REG3G REM1 REP15 RET RETNLB RETREG1 RFESD RFLNA RFPL4A RFTN1 RFX4 RFX8 RGMA RGR RGS14 RGS17 RGS7 RHBG RHPN1 RIIAD1 RIMBP2 RIPK3 RIPK4 RMI2 RNASE10 RNASE11 RNASE3 RNF126 RNF148 RNF175 RNF208 RNF220 RNF222 RNF225 RNH1 RPEL1 RPS11 RPS6KA1 RPS6KL1 RRAGB RSF1 RSPH10B RSPO2 RSPO4 RUSC1 RXFP4 RYR2 RYR3 S100A14 S100A2 S100A7 S100A7A S100A8 S100P SACK1H SACS SALL1 SAMD3 SATB1 SAXO2 SCARA5 SCD5 SCG3 SCGB2A1 SCGB2B2 SCGB3A1 SCGN SCN10A SCN2A SCN3A SCN7A SCTR SCUBE2 SCUBE3 SEL1L3 SELL SEMA4C SEMG1 SENP3 SERP2 SERPINA6 SERPINB11 SERPINB12 SERPINB13 SERPINB3 SERPINB7 SEZ6 SFRP1 SFRP5 SFT2D3 SFTPA2 SFXN5 SGCD SH2D6 SH3BGRL3 SH3BP2 SHANK2 SHC3 SHISA3 SHISAL2A SHOX2 SHROOM2 SHROOM3 SHROOM4 SIAH3 SIGLEC7 SIGLEC8 SIM2 SIRPB1 SIRPB2 SIX3 SIX6 SKAP1 SLAMF6 SLAMF7 SLC10A2 SLC10A6 SLC12A5 SLC13A3 SLC13A5 SLC15A1 SLC16A1 SLC17A9 SLC18A1 SLC18A3 SLC22A16 SLC22A2 SLC22A23 SLC22A3 SLC23A2 SLC24A2 SLC25A10 SLC25A44 SLC26A1 SLC26A5 SLC26A8 SLC28A1 SLC2A5 SLC2A9 SLC30A10 SLC30A3 SLC32A1 SLC34A3 SLC35F1 SLC35G2 SLC36A2 SLC38A4 SLC39A12 SLC47A1 SLC49A3 SLC52A2 SLC5A1 SLC5A12 SLC5A7 SLC60A1 SLC6A1 SLC6A12 SLC6A13 SLC6A7 SLC7A11 SLC7A4 SLC8A1 SLC8A2 SLC9A1 SLC9A4 SLC9C1 SLCO1A2 SLCO1B1 SLCO1B3 SLFN12 SLIT2 SLITRK3 SLPI SLX9 SMCO4 SMIM17 SMIM43 SMIM5 SNCA SNURF SNX32 SOBP SOD3 SORBS2 SORCS2 SORT1 SOX17 SOX2 SOX21 SOX30 SOX8 SP140L SP8 SP9 SPACA7 SPAG11A SPAG11B SPAG17 SPANXB1 SPATA19 SPATA31G1 SPATC1 SPATC1L SPATS1 SPATS2 SPDEF SPHKAP SPIB SPMAP2L SPMIP7 SPOCK1 SPP1 SPP2 SPRR1A SPRR1B SPRR2A SPRR2B SPRR2D SPRR2E SPRR2F SPRR2G SPRR3 SPRR4 SRARP SRCIN1 SRGN SRPRB SSBP1 SSBP3 SSR1 SSTR4 SSX2 SSX3 SSX7 ST6GALNAC3 ST6GALNAC4 ST6GALNAC6 ST8SIA5 STAB1 STAC STAC2 STAT5A STEAP1B STEAP4 STEEP1 STK3 STK32C STK33 STON2 STOX2 STS STXBP5L STXBP6 SULT1A1 SULT1A2 SULT1A3 SULT1C4 SULT1E1 SULT2A1 SUSD5 SV2A SYCN SYCP2L SYN3 SYNDIG1 SYNDIG1L SYNE1 SYNGR1 SYNGR3 SYNM SYNPR SYT10 SYTL2 TAAR5 TAC1 TADA2B TAFA5 TAGAP TAL1 TAS2R13 TBC1D24 TBC1D7 TBL2 TBX1 TBX15 TBX18 TBX20 TBX21 TBXT TCEAL3 TCF24 TCHH TCHHL1 TCN1 TDRP TEK TENM2 TENT5D TESMIN TEX47 TF TFAP2E TFF3 TGFB1I1 TGIF2LX TGIF2LY THBS4 THEMIS2 THNSL2 THOC3 THRSP THSD7B THY1 TIGIT TIMD4 TIMP1 TIMP3 TINAGL1 TIPE2 TLCD3A TLCD3B TLE1 TLR1 TLX1 TLX2 TLX3 TM4SF1 TM6SF2 TMCC3 TMEM100 TMEM114 TMEM121B TMEM132B TMEM132C TMEM139 TMEM151B TMEM164 TMEM176A TMEM176B TMEM182 TMEM200A TMEM200C TMEM225 TMEM250 TMEM273 TMEM31 TMEM64 TMEM71 TMEM72 TMEM74 TMIGD2 TMPRSS11E TMPRSS12 TMPRSS2 TMPRSS3 TNF TNFRSF10C TNFRSF10D TNFRSF12A TNFRSF17 TNFRSF25 TNFRSF8 TNFSF13B TNFSF4 TNNC1 TNNT3 TNS3 TOX2 TPBGL TPM3 TPM4 TPRG1 TRAF1 TRAF2 TRAPPC14 TRARG1 TRAT1 TREH TREX2 TRIM17 TRIM48 TRIM49D1 TRIM49D2 TRIM56 TRIM64B TRIM67 TRIM71 TRIM77 TRMT2B TRPC7 TRPM3 TRPM8 TSPAN18 TSPAN33 TSPYL5 TTBK1 TTC23 TTC28 TTC39B TTR TTYH1 TUB TUBB6 TUBGCP3 TULP1 TWIST1 TWIST2 TXLNB TYR UBA7 UBD UBXN6 UCN UGT3A2 UPB1 UPF1 UPRT USP17L3 USP17L8 USP20 USP36 USP42 USP43 USP46 UTF1 VARS2 VAX1 VCAM1 VCPKMT VIPR2 VN1R2 VPS72 VSIG10L VSTM2B VWA3B VWC2 WBP2NL WDR72 WDR88 WFDC5 WIF1 WNT2 WNT7B WT1 XKR6 XPA XPO7 XRCC3 YWHAQ ZAR1 ZBP1 ZBTB42 ZBTB43 ZC3H11D ZDBF2 ZFP64 ZIC1 ZIC2 ZIC5 ZNF132 ZNF154 ZNF180 ZNF185 ZNF19 ZNF205 ZNF273 ZNF280B ZNF300 ZNF334 ZNF358 ZNF366 ZNF385A ZNF385D ZNF404 ZNF454 ZNF462 ZNF502 ZNF518B ZNF560 ZNF577 ZNF595 ZNF611 ZNF648 ZNF660 ZNF662 ZNF677 ZNF710 ZNF714 ZNF729 ZNF732 ZNF735 ZNF766 ZNF80 ZNF835 ZNF862 ZNF98 ZSCAN12 ZSCAN23 ZSWIM2
